Source: Rummagene, which extracts columns of genes from supplementary tables. Genes are given as human symbols even where the study used another organism, and not in the table's order.

Genes (1840): AAAS, AAMDC, AARS1, AASS, ABCA3, ABCB10, ABCB8, ABCC1, ABCC12, ABCE1, ABCG2, ABHD10, ABHD11, ABHD14B, ABHD16A, ABHD16B, ABHD17A, ABHD2, ACAA2, ACACB, ACAD10, ACAD9, ACADM, ACADS, ACADVL, ACAT1, ACAT2, ACBD3, ACE, ACLY, ACO1, ACO2, ACOT11, ACOT13, ACOT2, ACOT7, ACOT9, ACP1, ACR, ACRBP, ACRV1, ACSBG2, ACSF3, ACSL3, ACSL5, ACSL6, ACSS1, ACSS3, ACTL7A, ACTL7B, ACTL9, ACTR1A, ACTR2, ACTRT1, ACTRT2, ACTRT3, ACYP1, ADAM2, ADAM20, ADAM32, ADCK5, ADGB, ADGRL3, ADISSP, ADO, ADPRS, ADRM1, ADSS1, ADSS2, AFAP1, AFG1L, AFG3L2, AGA, AGK, AGPAT2, AGPAT3, AGPAT5, AHCY, AIFM1, AK1, AK2, AK3, AK7, AK8, AK9, AKAP14, AKAP3, AKAP4, AKR1B1, AKR1E2, AKR7A2, ALB, ALDH18A1, ALDH1A2, ALDH2, ALDH4A1, ALDH5A1, ALDH6A1, ALDH7A1, ALDH9A1, ALDOA, ALDOC, ALKBH6, ALMS1, ALPL, AMACR, AMZ2, ANGEL2, ANKAR, ANKEF1, ANKMY1, ANKRD42, ANKRD45, ANXA1, ANXA2, ANXA5, AP1B1, AP1G1, AP1M1, AP2A1, AP2A2, AP2B1, AP2S1, AP3S1, AP4B1, AP4M1, APEH, APOO, APRT, APTX, AQP7, ARF6, ARG1, ARG2, ARHGAP1, ARHGDIA, ARIH2, ARL1, ARL2, ARL3, ARL8B, ARL9, ARMC10, ARMC12, ARMC3, ARMC6, ARMC8, ARMH1, ARPC1A, ARPC2, ARPC3, ARPC4, ARPC5, ARRDC5, ARSA, ART3, ASAH1, ASPH, ASPSCR1, ASRGL1, ATAD1, ATF6, ATIC, ATL1, ATL3, ATP11C, ATP1A1, ATP1A4, ATP1B3, ATP2A2, ATP2B4, ATP5F1A, ATP5F1B, ATP5F1C, ATP5F1D, ATP5F1E, ATP5IF1, ATP5ME, ATP5MF, ATP5MG, ATP5MJ, ATP5MK, ATP5PB, ATP5PD, ATP5PF, ATP5PO, ATP6V0A1, ATP6V0A2, ATP6V0D1, ATP6V1A, ATP6V1B2, ATP6V1C1, ATP6V1D, ATP6V1E2, ATP6V1G1, ATP6V1H, ATP8B3, AUH, AXDND1, B2M, B4GALT1, BAG4, BAG5, BAG6, BANF1, BASP1, BBOF1, BBS1, BCAP29, BCL2L13, BCL2L14, BCS1L, BDH1, BDNF, BHMT, BIN2, BLMH, BOLA1, BOLA2B, BOLA3, BPGM, BPHL, BPIFA3, BPNT1, BRI3BP, BSG, BSPRY, BTBD16, BTBD17, BZW1, CA2, CA3, CA6, CABCOCO1, CABYR, CALR, CAMK4, CAND1, CAPN11, CAPNS1, CAPZA3, CAPZB, CARHSP1, CARM1, CARS2, CATIP, CATSPERT, CBR1, CBR4, CBY2, CBY3, CCDC116, CCDC121, CCDC136, CCDC138, CCDC146, CCDC15, CCDC150, CCDC159, CCDC166, CCDC175, CCDC178, CCDC180, CCDC183, CCDC188, CCDC27, CCDC38, CCDC39, CCDC40, CCDC42, CCDC60, CCDC63, CCDC74B, CCDC77, CCDC81, CCDC83, CCDC87, CCDC88B, CCHCR1, CCIN, CCN1, CCT2, CCT3, CCT4, CCT5, CCT6A, CCT6B, CCT7, CCT8, CCT8L2, CD47, CD58, CD59, CD82, CD9, CDC14B, CDC34, CDC37, CDC50A, CDO1, CENPV, CEP128, CEP135, CEP44, CEP70, CEP72, CEP95, CETN1, CFAP100, CFAP107, CFAP119, CFAP126, CFAP141, CFAP144, CFAP157, CFAP161, CFAP184, CFAP20, CFAP206, CFAP210, CFAP251, CFAP263, CFAP276, CFAP299, CFAP43, CFAP45, CFAP52, CFAP53, CFAP54, CFAP57, CFAP58, CFAP61, CFAP65, CFAP68, CFAP69, CFAP70, CFAP74, CFAP77, CFAP90, CFAP91, CFAP92, CFAP95, CFAP96, CFAP97D1, CFAP99, CFL1, CFL2, CHCHD3, CHCHD6, CHDH, CHKB, CHP1, CHPT1, CIBAR1, CILP2, CIMAP1A, CIMAP1B, CIMAP1C, CIMAP1D, CIMAP2, CIMAP3, CIMIP1, CIMIP2A, CIMIP2C, CIMIP4, CISD1, CISD2, CISD3, CKLF, CLEC16A, CLHC1, CLMN, CLN5, CLPB, CLPP, CLPX, CLTA, CLTC, CLU, CLXN, CLYBL, CMAS, CMPK1, CMTM1, CMTM2, CNBD1, CNBD2, CNDP2, CNEP1R1, CNP, CNTLN, COA1, COASY, COIL, COL11A2, COPS3, COPS4, COPS6, COTL1, COX16, COX20, COX4I1, COX5A, COX5B, COX6A1, COX6B1, COX6B2, COX6C, COX7A2L, COX7B, CP, CPA5, CPD, CPOX, CPPED1, CPQ, CPT1B, CPT2, CPTP, CPVL, CRAT, CREG1, CRELD2, CRISP2, CRKL, CRYZ, CS, CSE1L, CSNK1A1, CSNK1G2, CSNK2A1, CSNK2A2, CSNK2A2IP, CSNK2B, CSPP1, CST6, CSTB, CTDNEP1, CTF1, CTSF, CTSZ, CUL3, CUTC, CYB5B, CYB5D1, CYB5R1, CYB5R2, CYB5R3, CYC1, CYCS, CYLC1, CYLC2, DARS1, DARS2, DAZAP1, DBI, DBT, DCAF7, DCAKD, DCDC2C, DCTN1, DCTN2, DCTN3, DCTN6, DDAH2, DDB1, DDHD1, DDI1, DDT, DDX3X, DDX5, DEFB110, DEFB132, DESI1, DGCR6L, DGKA, DGKH, DGUOK, DHDH, DHODH, DHRS11, DHRS4, DHRS7B, DHTKD1, DIABLO, DKKL1, DLAT, DLD, DLEC1, DLST, DMAC2L, DNAH1, DNAH10, DNAH12, DNAH14, DNAH17, DNAH2, DNAH3, DNAH6, DNAH7, DNAH8, DNAI1, DNAI2, DNAI3, DNAI4, DNAI7, DNAJA2, DNAJA3, DNAJA4, DNAJB1, DNAJB13, DNAJB2, DNAJB4, DNAJB6, DNAJB8, DNAJC11, DNAJC19, DNAJC30, DNAJC5, DNAJC5B, DNAJC5G, DNAL1, DNAL4, DNALI1, DNASE1L3, DNM2, DNPEP, DPM1, DPP3, DPP7, DPY19L2, DPYSL2, DRC1, DRC10, DRC11, DRC11L, DRC2, DRC3, DRC4, DRC7, DRC8, DRC9, DRG1, DSG1, DSP, DSTN, DTD1, DTYMK, DUSP21, DUSP28, DYDC1, DYNLL2, DYNLRB2, DYNLT1, DYNLT2, DYNLT2B, ECH1, ECHS1, ECI1, ECI2, EDC4, EEF1A1, EEF1E1, EEF1G, EEF2, EEFSEC, EFCAB12, EFCAB3, EFCAB5, EFCAB6, EFHB, EFHC1, EFHC2, EFR3A, EIF1AX, EIF2B2, EIF2S1, EIF2S3, EIF3C, EIF3D, EIF3E, EIF3F, EIF3L, EIF4A1, EIF4A2, EIF4E, EIF5A, EIF6, ELOB, ELOC, ELSPBP1, ENKUR, ENO1, ENO3, ENO4, ENPP5, ENTPD1, EPPIN, EQTN, ERLIN2, ERMP1, ERO1B, ESD, ETF1, ETFA, ETFB, ETFDH, ETFRF1, ETHE1, EVI5L, EXOC5, FAAH, FABP3, FABP5, FAF2, FAM161A, FAM162A, FAM169A, FAM170A, FAM170B, FAM171B, FAM187A, FAM221A, FAM221B, FAM227B, FAM228B, FAM78A, FAM81B, FANCD2OS, FAR1, FBP1, FBXL8, FBXO39, FBXW9, FDPS, FDXR, FECH, FEN1, FER, FER1L5, FH, FHIT, FHL1, FIS1, FKBP15, FKBP2, FLAD1, FLNB, FLT1, FMR1NB, FNDC8, FSCB, FSCN1, FSCN3, FSD1L, FSIP2, FTH1, FTL, FTMT, FUCA1, FUNDC2, FXN, FXR1, GAA, GALC, GALK1, GALM, GALT, GANAB, GAPDH, GAPDHS, GARIN1A, GARIN2, GARIN3, GARIN5A, GARS1, GART, GATD1, GATD3, GBA2, GC, GCDH, GCLM, GCN1, GDE1, GDI1, GDI2, GDPD4, GDPGP1, GEMIN6, GET4, GFER, GFOD2, GFUS, GGH, GGPS1, GHITM, GK2, GLB1L, GLB1L3, GLG1, GLIPR1L1, GLIPR1L2, GLOD4, GLRX5, GLUD1, GLUL, GLYCTK, GML, GNPAT, GNPTG, GNS, GORASP2, GOSR2, GOT1, GOT1L1, GOT2, GPD1L, GPD2, GPI, GPR179, GPX4, GRHPR, GRIP1, GRK3, GRPEL1, GSK3A, GSK3B, GSN, GSR, GSTM1, GSTM3, GSTM4, GSTO2, GSTT2, GSTT4, GSTZ1, GUK1, H1-7, H2AC21, H2AL3, HACD3, HADH, HADHA, HADHB, HAGH, HBB, HDAC11, HDDC2, HDHD2, HDHD3, HDHD5, HEATR4, HEATR9, HERC4, HEXA, HHAT, HIBADH, HIBCH, HIKESHI, HINT1, HINT2, HINT3, HIP1, HK1, HMGB4, HMGCL, HMOX2, HOATZ, HSCB, HSD17B10, HSD17B8, HSDL1, HSDL2, HSP90AA1, HSP90AB1, HSP90B1, HSPA1L, HSPA2, HSPA4L, HSPA5, HSPA8, HSPA9, HSPB9, HSPBP1, HSPD1, HSPE1, HSPH1, HTATIP2, HTRA2, HYOU1, IAH1, IARS2, IBA57, IDE, IDH1, IDH2, IDH3A, IDH3B, IDH3G, IFI30, IFT25, IFT38, IGBP1, IL12A, IL12B, IL4I1, IMMP1L, IMMP2L, IMMT, IMPA1, INSL6, IP6K1, IPO4, IPO5, IQANK1, IQCF1, IQCF2, IQCF5, IQCF6, IQCH, IQCK, IQGAP2, IQUB, IRGC, ISCA2, ISOC1, ISOC2, ISYNA1, ITPRIPL1, IVD, IZUMO1, IZUMO2, IZUMO3, IZUMO4, JAGN1, JUP, KARS1, KEAP1, KERA, KGD4, KIDINS220, KIF9, KLHDC9, KLHL10, KNSTRN, KPNA4, KRT5, KRT78, KYAT3, L2HGDH, LACTB, LACTB2, LAMP1, LAMP2, LANCL1, LANCL2, LAP3, LCMT1, LCN12, LCP1, LDHA, LDHAL6B, LDHB, LDHC, LELP1, LEMD1, LETM1, LETM2, LETMD1, LGALSL, LGMN, LIG3, LIN7A, LIPE, LIPT2, LMNA, LMNTD1, LMNTD2, LONP1, LPP, LRGUK, LRP2BP, LRPAP1, LRRC14, LRRC18, LRRC23, LRRC28, LRRC34, LRRC40, LRRC43, LRRC47, LRRC51, LRRC57, LRRC63, LRRC71, LRRC72, LRRC74A, LRRCC1, LRRD1, LRRIQ3, LTA4H, LTF, LUZP2, LYPD4, LYPLA1, LYPLAL1, LYRM4, LYRM7, LYRM9, LYZL1, LYZL4, LYZL6, LZTFL1, MACROD1, MAIP1, MAN2B1, MAN2C1, MANF, MAOA, MARCHF10, MARCHF5, MARS2, MATN1, MBLAC2, MCAT, MCCC1, MCCC2, MCM4, MCU, MDH1, MDH1B, MDH2, ME1, ME2, ME3, MECR, MEMO1, METTL26, METTL27, MEX3D, MFF, MFGE8, MGAM, MGAT4D, MICOS10, MICOS13, MIEN1, MIF, MIIP, MIPEP, MIX23, MKRN2, MLEC, MLF1, MLST8, MLYCD, MMAA, MMAB, MMEL1, MMUT, MNMIP1, MNS1, MORN2, MORN3, MORN5, MOSPD2, MPC1, MPC1L, MPC2, MPI, MPST, MRI1, MROH2B, MROH7, MROH9, MRRF, MS4A14, MS4A5, MSRA, MT-ATP8, MT-CO2, MT-CYB, MT-ND4, MTCH1, MTCH2, MTHFD1, MTHFD1L, MTHFS, MTRES1, MTRF1L, MTX1, MTX2, MYCBP, MYCBPAP, MYG1, NAA11, NADK2, NAE1, NAGA, NAGLU, NANS, NAPA, NAPEPLD, NAPG, NARS2, NAXD, NAXE, NCF4, NCSTN, NDC1, NDRG3, NDUFA10, NDUFA11, NDUFA12, NDUFA13, NDUFA2, NDUFA5, NDUFA6, NDUFA7, NDUFA8, NDUFA9, NDUFAB1, NDUFAF2, NDUFAF3, NDUFAF4, NDUFAF5, NDUFB10, NDUFB11, NDUFB3, NDUFB4, NDUFB5, NDUFB6, NDUFB7, NDUFB8, NDUFB9, NDUFC2, NDUFS1, NDUFS2, NDUFS3, NDUFS4, NDUFS5, NDUFS6, NDUFS7, NDUFS8, NDUFV1, NDUFV2, NDUFV3, NFS1, NFXL1, NIF3L1, NIPSNAP1, NIPSNAP2, NIPSNAP3A, NIT1, NIT2, NKIRAS2, NLN, NLRX1, NME2, NME4, NME5, NME7, NME8, NMNAT1, NMRAL1, NNT, NOXRED1, NPEPL1, NPEPPS, NPLOC4, NPPC, NQO1, NRDC, NSF, NSFL1C, NSUN7, NT5C1B, NT5C3B, NT5M, NTMT1, NTPCR, NUCB2, NUDC, NUDT18, NUDT2, NUDT3, NUDT9, NUP155, NUP188, NUP205, NUP210, NUP210L, NUP35, NUP43, NUP50, NUP54, NUP58, NUP62, NUP93, NUP98, NUTF2, NXN, OAT, OAZ3, ODAD1, ODAD2, ODAD3, ODAD4, ODF1, ODF2, OGDH, OLA1, OPA1, OPA3, OPLAH, OSBP2, OSTF1, OTUB1, OTUB2, OXCT1, OXSM, OXSR1, P3R3URF, P4HB, PA2G4, PABPC1, PACRG, PAFAH1B1, PAICS, PAM, PAM16, PAOX, PARK7, PARL, PARS2, PASK, PC, PCCA, PCCB, PCK2, PCMT1, PCSK4, PCYT1A, PDCD5, PDCD6, PDCD6IP, PDCL2, PDE10A, PDE1A, PDE6D, PDHA1, PDHA2, PDHB, PDHX, PDIA3, PDIA6, PDK2, PDK3, PDP1, PDPR, PDXP, PDZD9, PEBP1, PEBP4, PFDN2, PFDN6, PFKM, PFKP, PFN1, PFN3, PGAM2, PGAM5, PGD, PGK1, PGM1, PGM2, PGP, PGRMC2, PGS1, PHB1, PHB2, PHC2, PHF7, PHKG2, PHOSPHO1, PHPT1, PHTF1, PHYKPL, PI4K2A, PI4K2B, PICALM, PIERCE1, PIERCE2, PIP, PIP4K2B, PIP4K2C, PISD, PITHD1, PITPNA, PITRM1, PKD2L2, PKM, PKP1, PLA2G6, PLBD1, PLBD2, PLCD4, PLCZ1, PLIN3, PLPBP, PLPP1, PMFBP1, PMM2, PMPCA, PMPCB, PNPLA7, PNPLA8, PNPT1, POC1A, POC1B, POC5, POLDIP2, POLR2M, POR, PPA2, PPEF1, PPIA, PPIB, PPIL1, PPIL3, PPIL6, PPM1A, PPM1B, PPME1, PPOX, PPP1CA, PPP1CB, PPP1CC, PPP1R2, PPP1R36, PPP1R7, PPP2R1A, PPP2R1B, PPP2R2A, PPP2R5A, PPP2R5C, PPP2R5E, PPP3CC, PPP4C, PPP4R1, PPP5C, PPP6C, PPT1, PRCP, PRDX1, PRDX4, PRDX5, PRDX6, PREP, PRKACA, PRKAR1A, PRKAR1B, PRKAR2A, PRKCD, PRKCQ, PRKCSH, PRKX, PRM2, PRMT5, PRNP, PROCA1, PRODH, PROK2, PROM1, PRPSAP1, PRR30, PRSS37, PRSS50, PRSS54, PRSS55, PRSS58, PRUNE1, PRXL2A, PRXL2B, PSD3, PSMA1, PSMA2, PSMA3, PSMA4, PSMA5, PSMA6, PSMA7, PSMA8, PSMB1, PSMB2, PSMB3, PSMB4, PSMB5, PSMB6, PSMB7, PSMC1, PSMC2, PSMC3, PSMC4, PSMC5, PSMC6, PSMD1, PSMD11, PSMD12, PSMD13, PSMD14, PSMD2, PSMD3, PSMD4, PSMD5, PSMD6, PSMD7, PSMD8, PSMD9, PSME1, PSME2, PSME3, PSME4, PSMG1, PSMG2, PTBP1, PTEN, PTGES2, PTGES3, PTGR1, PTGR2, PTP4A1, PTPA, PTPMT1, PTRH2, PTRHD1, PUDP, QDPR, QNG1, QPCTL, QRICH2, QRSL1, QSOX1, RAB10, RAB14, RAB18, RAB1A, RAB28, RAB2A, RAB2B, RAB33B, RAB35, RAB42, RAB4A, RAB4B, RAB5C, RAB7A, RAB8A, RAB8B, RACK1, RAE1, RALA, RAN, RANBP17, RANGRF, RARS1, RBM12B, RBP4, RCC1, RCN2, RDH11, RDH13, RDH14, RDX, REEP6, RELCH, REXO2, RFK, RGS22, RGSL1, RHOA, RIBC2, RIDA, RIIAD1, RLBP1, RMDN1, RMDN2, RNASE10, RNASE6, RNASET2, RNF138, RNH1, ROGDI, ROMO1, ROPN1, ROPN1L, RPIA, RPL10A, RPL14, RPL15, RPL3, RPL35, RPL4, RPL6, RPL7A, RPLP0, RPS16, RPS18, RPS2, RPS8, RPS9, RRBP1, RSPH1, RSPH10B, RSPH14, RSPH3, RSPH6A, RSPH9, RTCB, RTN4IP1, RUNDC3A, SAMD15, SAMM50, SAR1A, SARAF, SARS1, SARS2, SAXO1, SAXO4, SAXO5, SAXO6, SBDS, SCCPDH, SCFD1, SCO1, SCO2, SCRG1, SCRN1, SCYL2, SDHA, SDHAF2, SDHB, SDHC, SDHD, SDR39U1, SEC11A, SEC22B, SEC61A2, SEC62, SEC63, SELENOT, SELENOV, SEMA3D, SEPTIN10, SEPTIN12, SEPTIN4, SEPTIN7, SERAC1, SERPINA1, SERPINA5, SERPINB12, SERPINB6, SERPINE2, SESN3, SFXN1, SFXN3, SFXN4, SGPL1, SGTA, SH3GL3, SH3GLB1, SHCBP1L, SIAE, SIRPD, SIRT2, SIRT3, SIRT5, SKIC8, SKP1, SLC16A1, SLC22A14, SLC25A1, SLC25A10, SLC25A11, SLC25A12, SLC25A13, SLC25A19, SLC25A2, SLC25A20, SLC25A22, SLC25A24, SLC25A25, SLC25A3, SLC25A31, SLC25A32, SLC25A35, SLC25A4, SLC25A41, SLC25A42, SLC25A46, SLC25A5, SLC25A51, SLC25A6, SLC26A6, SLC26A8, SLC2A3, SLC2A5, SLC30A3, SLC30A9, SLC3A2, SLC44A5, SLC4A11, SLC6A16, SLC9B1, SLC9C1, SLCO6A1, SLFNL1, SMCP, SMG7, SMIM20, SMPD4, SMPDL3A, SNAP23, SNAP29, SNTN, SOD1, SOD2, SOD3, SORD, SORT1, SPA17, SPACA1, SPACA3, SPACA4, SPACA6, SPACA9, SPACDR, SPAG16, SPAG17, SPAG4, SPAG6, SPAG8, SPAM1, SPART, SPATA17, SPATA18, SPATA19, SPATA20, SPATA24, SPATA3, SPATA31F3, SPATA31H1, SPATA4, SPATA45, SPATA6, SPATA6L, SPATA7, SPATC1, SPATC1L, SPATS1, SPCS1, SPCS2, SPCS3, SPEF2, SPEM1, SPEM2, SPESP1, SPG7, SPINK9, SPMAP1, SPMAP2, SPMAP2L, SPMIP1, SPMIP10, SPMIP11, SPMIP2, SPMIP3, SPMIP4, SPMIP5, SPMIP6, SPMIP7, SPMIP8, SPMIP9, SPOCK1, SPRYD4, SPZ1, SQOR, SRP9, SRPK1, SRPK2, SRPRA, SRPRB, SRR, SSBP1, SSC4D, SSMEM1, SSNA1, ST13, ST6GALNAC1, STIP1, STK33, STKLD1, STOM, STOML2, STPG1, STPG2, STPG3, STPG4, STRADA, STUB1, STX2, STXBP2, STYXL1, SUCLA2, SUCLG1, SUCLG2, SUGP1, SUN3, SUN5, SUOX, SURF1, SVIP, SYPL1, SYT5, TALDO1, TARS2, TATDN3, TBATA, TBC1D21, TBC1D31, TBC1D7, TBCB, TBCD, TBCEL, TCHP, TCP1, TCP11, TECR, TEKT1, TEKT2, TEKT3, TEKT4, TEKT5, TEKTIP1, TEKTL1, TENT5C, TEX101, TEX26, TEX29, TEX46, TEX47, TEX50, TEX52, TEX55, TFAM, TFPI, TFPI2, TGM1, THG1L, THNSL1, THOP1, THYN1, TIMCC, TIMM17B, TIMM21, TIMM23, TIMM44, TIMM50, TIMP2, TIPRL, TKFC, TKTL1, TMCO2, TMED7, TMEM11, TMEM126A, TMEM143, TMEM160, TMEM177, TMEM190, TMEM205, TMEM209, TMEM210, TMEM231, TMEM232, TMEM38B, TMEM53, TMEM65, TMEM70, TMEM89, TMX2, TOLLIP, TOMM20L, TOMM34, TOMM40, TPCN2, TPI1, TPP2, TPPP2, TPRG1L, TPT1, TRAP1, TRAPPC1, TRAPPC2L, TRAPPC3, TRAPPC4, TRAPPC5, TRAPPC6B, TRIM32, TRIM36, TRIM42, TRIM45, TRIM69, TSGA10, TSGA13, TSLIG3A, TSN, TSNAX, TSNAXIP1, TSPAN6, TSPAN8, TSSK2, TSSK3, TSSK4, TSSK6, TTC16, TTC19, TTC29, TTC6, TTC7A, TTLL10, TTR, TUBA4A, TUBA8, TUBB, TUBB4B, TUFM, TXN, TXNDC17, TXNDC2, TXNDC8, TXNL1, TXNRD1, TXNRD2, TXNRD3, UBA1, UBA3, UBA6, UBE2D3, UBE2J1, UBE2K, UBE2L3, UBE2M, UBE2N, UBR4, UBTD2, UBXN11, UBXN6, UCHL1, UCHL3, UCHL5, UCKL1, UFD1, UFSP1, UGGT2, UGP2, UQCC2, UQCR10, UQCRB, UQCRC1, UQCRC2, UQCRFS1, UQCRH, UQCRQ, USE1, USP2, USP25, USP4, USP49, USP50, USP7, VAMP3, VAPA, VAPB, VARS1, VAT1, VBP1, VCL, VCP, VDAC1, VDAC2, VKORC1L1, VMA12, VNN1, VPS13A, VPS25, VPS28, VPS29, VPS35, VPS4A, VRK3, VSTM2A, VTA1, VWA8, WARS2, WASF2, WBP2NL, WDR1, WDR24, WDR37, WDR38, WDR64, WDR77, WDR87, WDR93, WFDC2, WWP2, XPNPEP1, XPNPEP3, XPO1, XPO7, XRRA1, YIPF3, YKT6, YOD1, YWHAB, YWHAE, YWHAG, YWHAQ, YWHAZ, ZAN, ZC2HC1B, ZDHHC20, ZFPL1, ZMYND10, ZMYND12, ZNF474, ZPBP, ZPBP2
Column: tables_s4-s11.xlsx-Table_S4-Genes; tables_s4-s11.xlsx-Table_S5-Genes; tables_s4-s11.xlsx-Table_S6-Genes; tables_s4-s11.xlsx-Table_S7-Genes; tables_s4-s11.xlsx-Table_S8-Genes; and 2 more

Genes (1855): AAAS, AAMDC, AARS1, AASS, ABCA3, ABCB10, ABCB8, ABCC1, ABCC12, ABCE1, ABCG2, ABHD10, ABHD11, ABHD14B, ABHD16A, ABHD16B, ABHD17A, ABHD2, ACAA2, ACACB, ACAD10, ACAD9, ACADM, ACADS, ACADVL, ACAT1, ACAT2, ACBD3, ACE, ACLY, ACO1, ACO2, ACOT11, ACOT13, ACOT2, ACOT7, ACOT9, ACP1, ACR, ACRBP, ACRV1, ACSBG2, ACSF3, ACSL3, ACSL5, ACSL6, ACSS1, ACSS3, ACTL7A, ACTL7B, ACTL9, ACTR1A, ACTR2, ACTRT1, ACTRT2, ACTRT3, ACYP1, ADAM2, ADAM20, ADAM32, ADCK5, ADGB, ADGRL3, ADISSP, ADO, ADPRS, ADRM1, ADSS1, ADSS2, AFAP1, AFG1L, AFG3L2, AGA, AGK, AGPAT2, AGPAT3, AGPAT5, AHCY, AIFM1, AK1, AK2, AK3, AK7, AK8, AK9, AKAP14, AKAP3, AKAP4, AKR1B1, AKR1E2, AKR7A2, ALB, ALDH18A1, ALDH1A2, ALDH2, ALDH4A1, ALDH5A1, ALDH6A1, ALDH7A1, ALDH9A1, ALDOA, ALDOC, ALKBH6, ALMS1, ALPL, AMACR, AMZ2, ANGEL2, ANKAR, ANKEF1, ANKMY1, ANKRD42, ANKRD45, ANXA1, ANXA2, ANXA5, AP1B1, AP1G1, AP1M1, AP2A1, AP2A2, AP2B1, AP2S1, AP3S1, AP4B1, AP4M1, APEH, APOO, APRT, APTX, AQP7, ARF6, ARG1, ARG2, ARHGAP1, ARHGDIA, ARIH2, ARL1, ARL2, ARL3, ARL8B, ARL9, ARMC10, ARMC12, ARMC3, ARMC6, ARMC8, ARMH1, ARPC1A, ARPC2, ARPC3, ARPC4, ARPC5, ARRDC5, ARSA, ART3, ASAH1, ASPH, ASPSCR1, ASRGL1, ATAD1, ATF6, ATIC, ATL1, ATL3, ATP11C, ATP1A1, ATP1A4, ATP1B3, ATP2A2, ATP2B4, ATP5F1A, ATP5F1B, ATP5F1C, ATP5F1D, ATP5F1E, ATP5IF1, ATP5ME, ATP5MF, ATP5MG, ATP5MJ, ATP5MK, ATP5PB, ATP5PD, ATP5PF, ATP5PO, ATP6V0A1, ATP6V0A2, ATP6V0D1, ATP6V1A, ATP6V1B2, ATP6V1C1, ATP6V1D, ATP6V1E2, ATP6V1G1, ATP6V1H, ATP8B3, AUH, AXDND1, B2M, B4GALT1, BAG4, BAG5, BAG6, BANF1, BASP1, BBOF1, BBS1, BCAP29, BCL2L13, BCL2L14, BCS1L, BDH1, BDNF, BHMT, BIN2, BLMH, BOLA1, BOLA2B, BOLA3, BPGM, BPHL, BPIFA3, BPNT1, BRI3BP, BSG, BSPRY, BTBD16, BTBD17, BZW1, CA2, CA3, CA6, CABCOCO1, CABYR, CALR, CAMK4, CAND1, CAPN11, CAPNS1, CAPZA3, CAPZB, CARHSP1, CARM1, CARS2, CATIP, CATSPERT, CBR1, CBR4, CBY2, CBY3, CCDC116, CCDC121, CCDC136, CCDC138, CCDC146, CCDC15, CCDC150, CCDC159, CCDC166, CCDC175, CCDC178, CCDC180, CCDC183, CCDC188, CCDC27, CCDC38, CCDC39, CCDC40, CCDC42, CCDC60, CCDC63, CCDC74B, CCDC77, CCDC81, CCDC83, CCDC87, CCDC88B, CCHCR1, CCIN, CCN1, CCT2, CCT3, CCT4, CCT5, CCT6A, CCT6B, CCT7, CCT8, CCT8L2, CD47, CD58, CD59, CD82, CD9, CDC14B, CDC34, CDC37, CDC50A, CDO1, CENPV, CEP128, CEP135, CEP44, CEP70, CEP72, CEP95, CETN1, CFAP100, CFAP107, CFAP119, CFAP126, CFAP141, CFAP144, CFAP157, CFAP161, CFAP184, CFAP20, CFAP206, CFAP210, CFAP251, CFAP263, CFAP276, CFAP299, CFAP43, CFAP45, CFAP52, CFAP53, CFAP54, CFAP57, CFAP58, CFAP61, CFAP65, CFAP68, CFAP69, CFAP70, CFAP74, CFAP77, CFAP90, CFAP91, CFAP92, CFAP95, CFAP96, CFAP97D1, CFAP99, CFL1, CFL2, CHCHD3, CHCHD6, CHDH, CHKB, CHP1, CHPT1, CIBAR1, CILP2, CIMAP1A, CIMAP1B, CIMAP1C, CIMAP1D, CIMAP2, CIMAP3, CIMIP1, CIMIP2A, CIMIP2C, CIMIP4, CISD1, CISD2, CISD3, CKLF, CLEC16A, CLHC1, CLMN, CLN5, CLPB, CLPP, CLPX, CLTA, CLTC, CLU, CLXN, CLYBL, CMAS, CMPK1, CMTM1, CMTM2, CNBD1, CNBD2, CNDP2, CNEP1R1, CNP, CNTLN, COA1, COASY, COIL, COL11A2, COPS3, COPS4, COPS6, COTL1, COX16, COX20, COX4I1, COX5A, COX5B, COX6A1, COX6B1, COX6B2, COX6C, COX7A2L, COX7B, CP, CPA5, CPD, CPOX, CPPED1, CPQ, CPT1B, CPT2, CPTP, CPVL, CRAT, CREG1, CRELD2, CRISP2, CRKL, CRYZ, CS, CSE1L, CSNK1A1, CSNK1G2, CSNK2A1, CSNK2A2, CSNK2A2IP, CSNK2B, CSPP1, CST6, CSTB, CTDNEP1, CTF1, CTSF, CTSZ, CUL3, CUTC, CYB5B, CYB5D1, CYB5R1, CYB5R2, CYB5R3, CYC1, CYCS, CYLC1, CYLC2, DARS1, DARS2, DAZAP1, DBI, DBT, DCAF7, DCAKD, DCDC2C, DCTN1, DCTN2, DCTN3, DCTN6, DDAH2, DDB1, DDHD1, DDI1, DDT, DDX3X, DDX5, DEFB110, DEFB132, DESI1, DGCR6L, DGKA, DGKH, DGUOK, DHDH, DHODH, DHRS11, DHRS4, DHRS7B, DHTKD1, DIABLO, DKKL1, DLAT, DLD, DLEC1, DLST, DMAC2L, DNAH1, DNAH10, DNAH12, DNAH14, DNAH17, DNAH2, DNAH3, DNAH6, DNAH7, DNAH8, DNAI1, DNAI2, DNAI3, DNAI4, DNAI7, DNAJA2, DNAJA3, DNAJA4, DNAJB1, DNAJB13, DNAJB2, DNAJB4, DNAJB6, DNAJB8, DNAJC11, DNAJC19, DNAJC30, DNAJC5, DNAJC5B, DNAJC5G, DNAL1, DNAL4, DNALI1, DNASE1L3, DNM2, DNPEP, DPM1, DPP3, DPP7, DPY19L2, DPYSL2, DRC1, DRC10, DRC11, DRC11L, DRC2, DRC3, DRC4, DRC7, DRC8, DRC9, DRG1, DSG1, DSP, DSTN, DTD1, DTYMK, DUSP21, DUSP28, DYDC1, DYNLL2, DYNLRB2, DYNLT1, DYNLT2, DYNLT2B, ECH1, ECHS1, ECI1, ECI2, EDC4, EEF1A1, EEF1E1, EEF1G, EEF2, EEFSEC, EFCAB12, EFCAB3, EFCAB5, EFCAB6, EFHB, EFHC1, EFHC2, EFR3A, EIF1AX, EIF2B2, EIF2S1, EIF2S3, EIF3C, EIF3D, EIF3E, EIF3F, EIF3L, EIF4A1, EIF4A2, EIF4E, EIF5A, EIF6, ELOB, ELOC, ELSPBP1, ENKUR, ENO1, ENO3, ENO4, ENPP5, ENTPD1, EPPIN, EQTN, ERLIN2, ERMP1, ERO1B, ESD, ETF1, ETFA, ETFB, ETFDH, ETFRF1, ETHE1, EVI5L, EXOC5, FAAH, FABP3, FABP5, FAF2, FAM161A, FAM162A, FAM169A, FAM170A, FAM170B, FAM171B, FAM187A, FAM221A, FAM221B, FAM227B, FAM228B, FAM78A, FAM81B, FANCD2OS, FAR1, FBP1, FBXL8, FBXO39, FBXW9, FDPS, FDXR, FECH, FEN1, FER, FER1L5, FH, FHIT, FHL1, FIS1, FKBP15, FKBP2, FLAD1, FLG, FLG2, FLNB, FLT1, FMR1NB, FNDC8, FSCB, FSCN1, FSCN3, FSD1L, FSIP2, FTH1, FTL, FTMT, FUCA1, FUNDC2, FXN, FXR1, GAA, GALC, GALK1, GALM, GALT, GANAB, GAPDH, GAPDHS, GARIN1A, GARIN2, GARIN3, GARIN5A, GARS1, GART, GATD1, GATD3, GBA2, GC, GCDH, GCLM, GCN1, GDE1, GDI1, GDI2, GDPD4, GDPGP1, GEMIN6, GET4, GFER, GFOD2, GFUS, GGH, GGPS1, GHITM, GK2, GLB1L, GLB1L3, GLG1, GLIPR1L1, GLIPR1L2, GLOD4, GLRX5, GLUD1, GLUL, GLYCTK, GML, GNPAT, GNPTG, GNS, GORASP2, GOSR2, GOT1, GOT1L1, GOT2, GPD1L, GPD2, GPI, GPR179, GPX4, GRHPR, GRIP1, GRK3, GRPEL1, GSK3A, GSK3B, GSN, GSR, GSTM1, GSTM3, GSTM4, GSTO2, GSTT2, GSTT4, GSTZ1, GUK1, H1-7, H2AC21, H2AL3, HACD3, HADH, HADHA, HADHB, HAGH, HBB, HDAC11, HDDC2, HDHD2, HDHD3, HDHD5, HEATR4, HEATR9, HERC4, HEXA, HHAT, HIBADH, HIBCH, HIKESHI, HINT1, HINT2, HINT3, HIP1, HK1, HMGB4, HMGCL, HMOX2, HOATZ, HRNR, HSCB, HSD17B10, HSD17B8, HSDL1, HSDL2, HSP90AA1, HSP90AB1, HSP90B1, HSPA1L, HSPA2, HSPA4L, HSPA5, HSPA8, HSPA9, HSPB9, HSPBP1, HSPD1, HSPE1, HSPH1, HTATIP2, HTRA2, HYOU1, IAH1, IARS2, IBA57, IDE, IDH1, IDH2, IDH3A, IDH3B, IDH3G, IFI30, IFT25, IFT38, IGBP1, IL12A, IL12B, IL4I1, IMMP1L, IMMP2L, IMMT, IMPA1, INSL6, IP6K1, IPO4, IPO5, IQANK1, IQCF1, IQCF2, IQCF5, IQCF6, IQCH, IQCK, IQGAP2, IQUB, IRGC, ISCA2, ISOC1, ISOC2, ISYNA1, ITPRIPL1, IVD, IZUMO1, IZUMO2, IZUMO3, IZUMO4, JAGN1, JUP, KARS1, KEAP1, KERA, KGD4, KIDINS220, KIF9, KLHDC9, KLHL10, KNSTRN, KPNA4, KRT1, KRT10, KRT14, KRT16, KRT17, KRT2, KRT5, KRT6A, KRT6B, KRT77, KRT78, KRT80, KRT9, KYAT3, L2HGDH, LACTB, LACTB2, LAMP1, LAMP2, LANCL1, LANCL2, LAP3, LCMT1, LCN12, LCP1, LDHA, LDHAL6B, LDHB, LDHC, LELP1, LEMD1, LETM1, LETM2, LETMD1, LGALSL, LGMN, LIG3, LIN7A, LIPE, LIPT2, LMNA, LMNTD1, LMNTD2, LONP1, LPP, LRGUK, LRP2BP, LRPAP1, LRRC14, LRRC18, LRRC23, LRRC28, LRRC34, LRRC40, LRRC43, LRRC47, LRRC51, LRRC57, LRRC63, LRRC71, LRRC72, LRRC74A, LRRCC1, LRRD1, LRRIQ3, LTA4H, LTF, LUZP2, LYPD4, LYPLA1, LYPLAL1, LYRM4, LYRM7, LYRM9, LYZ, LYZL1, LYZL4, LYZL6, LZTFL1, MACROD1, MAIP1, MAN2B1, MAN2C1, MANF, MAOA, MARCHF10, MARCHF5, MARS2, MATN1, MBLAC2, MCAT, MCCC1, MCCC2, MCM4, MCU, MDH1, MDH1B, MDH2, ME1, ME2, ME3, MECR, MEMO1, METTL26, METTL27, MEX3D, MFF, MFGE8, MGAM, MGAT4D, MICOS10, MICOS13, MIEN1, MIF, MIIP, MIPEP, MIX23, MKRN2, MLEC, MLF1, MLST8, MLYCD, MMAA, MMAB, MMEL1, MMUT, MNMIP1, MNS1, MORN2, MORN3, MORN5, MOSPD2, MPC1, MPC1L, MPC2, MPI, MPST, MRI1, MROH2B, MROH7, MROH9, MRRF, MS4A14, MS4A5, MSRA, MT-ATP8, MT-CO2, MT-CYB, MT-ND4, MTCH1, MTCH2, MTHFD1, MTHFD1L, MTHFS, MTRES1, MTRF1L, MTX1, MTX2, MYCBP, MYCBPAP, MYG1, NAA11, NADK2, NAE1, NAGA, NAGLU, NANS, NAPA, NAPEPLD, NAPG, NARS2, NAXD, NAXE, NCF4, NCSTN, NDC1, NDRG3, NDUFA10, NDUFA11, NDUFA12, NDUFA13, NDUFA2, NDUFA5, NDUFA6, NDUFA7, NDUFA8, NDUFA9, NDUFAB1, NDUFAF2, NDUFAF3, NDUFAF4, NDUFAF5, NDUFB10, NDUFB11, NDUFB3, NDUFB4, NDUFB5, NDUFB6, NDUFB7, NDUFB8, NDUFB9, NDUFC2, NDUFS1, NDUFS2, NDUFS3, NDUFS4, NDUFS5, NDUFS6, NDUFS7, NDUFS8, NDUFV1, NDUFV2, NDUFV3, NFS1, NFXL1, NIF3L1, NIPSNAP1, NIPSNAP2, NIPSNAP3A, NIT1, NIT2, NKIRAS2, NLN, NLRX1, NME2, NME4, NME5, NME7, NME8, NMNAT1, NMRAL1, NNT, NOXRED1, NPEPL1, NPEPPS, NPLOC4, NPPC, NQO1, NRDC, NSF, NSFL1C, NSUN7, NT5C1B, NT5C3B, NT5M, NTMT1, NTPCR, NUCB2, NUDC, NUDT18, NUDT2, NUDT3, NUDT9, NUP155, NUP188, NUP205, NUP210, NUP210L, NUP35, NUP43, NUP50, NUP54, NUP58, NUP62, NUP93, NUP98, NUTF2, NXN, OAT, OAZ3, ODAD1, ODAD2, ODAD3, ODAD4, ODF1, ODF2, OGDH, OLA1, OPA1, OPA3, OPLAH, OSBP2, OSTF1, OTUB1, OTUB2, OXCT1, OXSM, OXSR1, P3R3URF, P4HB, PA2G4, PABPC1, PACRG, PAFAH1B1, PAICS, PAM, PAM16, PAOX, PARK7, PARL, PARS2, PASK, PC, PCCA, PCCB, PCK2, PCMT1, PCSK4, PCYT1A, PDCD5, PDCD6, PDCD6IP, PDCL2, PDE10A, PDE1A, PDE6D, PDHA1, PDHA2, PDHB, PDHX, PDIA3, PDIA6, PDK2, PDK3, PDP1, PDPR, PDXP, PDZD9, PEBP1, PEBP4, PFDN2, PFDN6, PFKM, PFKP, PFN1, PFN3, PGAM2, PGAM5, PGD, PGK1, PGM1, PGM2, PGP, PGRMC2, PGS1, PHB1, PHB2, PHC2, PHF7, PHKG2, PHOSPHO1, PHPT1, PHTF1, PHYKPL, PI4K2A, PI4K2B, PICALM, PIERCE1, PIERCE2, PIP, PIP4K2B, PIP4K2C, PISD, PITHD1, PITPNA, PITRM1, PKD2L2, PKM, PKP1, PLA2G6, PLBD1, PLBD2, PLCD4, PLCZ1, PLIN3, PLPBP, PLPP1, PMFBP1, PMM2, PMPCA, PMPCB, PNPLA7, PNPLA8, PNPT1, POC1A, POC1B, POC5, POLDIP2, POLR2M, POR, PPA2, PPEF1, PPIA, PPIB, PPIL1, PPIL3, PPIL6, PPM1A, PPM1B, PPME1, PPOX, PPP1CA, PPP1CB, PPP1CC, PPP1R2, PPP1R36, PPP1R7, PPP2R1A, PPP2R1B, PPP2R2A, PPP2R5A, PPP2R5C, PPP2R5E, PPP3CC, PPP4C, PPP4R1, PPP5C, PPP6C, PPT1, PRCP, PRDX1, PRDX4, PRDX5, PRDX6, PREP, PRKACA, PRKAR1A, PRKAR1B, PRKAR2A, PRKCD, PRKCQ, PRKCSH, PRKX, PRM2, PRMT5, PRNP, PROCA1, PRODH, PROK2, PROM1, PRPSAP1, PRR30, PRSS37, PRSS50, PRSS54, PRSS55, PRSS58, PRUNE1, PRXL2A, PRXL2B, PSD3, PSMA1, PSMA2, PSMA3, PSMA4, PSMA5, PSMA6, PSMA7, PSMA8, PSMB1, PSMB2, PSMB3, PSMB4, PSMB5, PSMB6, PSMB7, PSMC1, PSMC2, PSMC3, PSMC4, PSMC5, PSMC6, PSMD1, PSMD11, PSMD12, PSMD13, PSMD14, PSMD2, PSMD3, PSMD4, PSMD5, PSMD6, PSMD7, PSMD8, PSMD9, PSME1, PSME2, PSME3, PSME4, PSMG1, PSMG2, PTBP1, PTEN, PTGES2, PTGES3, PTGR1, PTGR2, PTP4A1, PTPA, PTPMT1, PTRH2, PTRHD1, PUDP, QDPR, QNG1, QPCTL, QRICH2, QRSL1, QSOX1, RAB10, RAB14, RAB18, RAB1A, RAB28, RAB2A, RAB2B, RAB33B, RAB35, RAB42, RAB4A, RAB4B, RAB5C, RAB7A, RAB8A, RAB8B, RACK1, RAE1, RALA, RAN, RANBP17, RANGRF, RARS1, RBM12B, RBP4, RCC1, RCN2, RDH11, RDH13, RDH14, RDX, REEP6, RELCH, REXO2, RFK, RGS22, RGSL1, RHOA, RIBC2, RIDA, RIIAD1, RLBP1, RMDN1, RMDN2, RNASE10, RNASE6, RNASET2, RNF138, RNH1, ROGDI, ROMO1, ROPN1, ROPN1L, RPIA, RPL10A, RPL14, RPL15, RPL3, RPL35, RPL4, RPL6, RPL7A, RPLP0, RPS16, RPS18, RPS2, RPS8, RPS9, RRBP1, RSPH1, RSPH10B, RSPH14, RSPH3, RSPH6A, RSPH9, RTCB, RTN4IP1, RUNDC3A, SAMD15, SAMM50, SAR1A, SARAF, SARS1, SARS2, SAXO1, SAXO4, SAXO5, SAXO6, SBDS, SCCPDH, SCFD1, SCO1, SCO2, SCRG1, SCRN1, SCYL2, SDHA, SDHAF2, SDHB, SDHC, SDHD, SDR39U1, SEC11A, SEC22B, SEC61A2, SEC62, SEC63, SELENOT, SELENOV, SEMA3D, SEPTIN10, SEPTIN12, SEPTIN4, SEPTIN7, SERAC1, SERPINA1, SERPINA5, SERPINB12, SERPINB6, SERPINE2, SESN3, SFXN1, SFXN3, SFXN4, SGPL1, SGTA, SH3GL3, SH3GLB1, SHCBP1L, SIAE, SIRPD, SIRT2, SIRT3, SIRT5, SKIC8, SKP1, SLC16A1, SLC22A14, SLC25A1, SLC25A10, SLC25A11, SLC25A12, SLC25A13, SLC25A19, SLC25A2, SLC25A20, SLC25A22, SLC25A24, SLC25A25, SLC25A3, SLC25A31, SLC25A32, SLC25A35, SLC25A4, SLC25A41, SLC25A42, SLC25A46, SLC25A5, SLC25A51, SLC25A6, SLC26A6, SLC26A8, SLC2A3, SLC2A5, SLC30A3, SLC30A9, SLC3A2, SLC44A5, SLC4A11, SLC6A16, SLC9B1, SLC9C1, SLCO6A1, SLFNL1, SMCP, SMG7, SMIM20, SMPD4, SMPDL3A, SNAP23, SNAP29, SNTN, SOD1, SOD2, SOD3, SORD, SORT1, SPA17, SPACA1, SPACA3, SPACA4, SPACA6, SPACA9, SPACDR, SPAG16, SPAG17, SPAG4, SPAG6, SPAG8, SPAM1, SPART, SPATA17, SPATA18, SPATA19, SPATA20, SPATA24, SPATA3, SPATA31F3, SPATA31H1, SPATA4, SPATA45, SPATA6, SPATA6L, SPATA7, SPATC1, SPATC1L, SPATS1, SPCS1, SPCS2, SPCS3, SPEF2, SPEM1, SPEM2, SPESP1, SPG7, SPINK9, SPMAP1, SPMAP2, SPMAP2L, SPMIP1, SPMIP10, SPMIP11, SPMIP2, SPMIP3, SPMIP4, SPMIP5, SPMIP6, SPMIP7, SPMIP8, SPMIP9, SPOCK1, SPRYD4, SPZ1, SQOR, SRP9, SRPK1, SRPK2, SRPRA, SRPRB, SRR, SSBP1, SSC4D, SSMEM1, SSNA1, ST13, ST6GALNAC1, STIP1, STK33, STKLD1, STOM, STOML2, STPG1, STPG2, STPG3, STPG4, STRADA, STUB1, STX2, STXBP2, STYXL1, SUCLA2, SUCLG1, SUCLG2, SUGP1, SUN3, SUN5, SUOX, SURF1, SVIP, SYPL1, SYT5, TALDO1, TARS2, TATDN3, TBATA, TBC1D21, TBC1D31, TBC1D7, TBCB, TBCD, TBCEL, TCHP, TCP1, TCP11, TECR, TEKT1, TEKT2, TEKT3, TEKT4, TEKT5, TEKTIP1, TEKTL1, TENT5C, TEX101, TEX26, TEX29, TEX46, TEX47, TEX50, TEX52, TEX55, TFAM, TFPI, TFPI2, TGM1, THG1L, THNSL1, THOP1, THYN1, TIMCC, TIMM17B, TIMM21, TIMM23, TIMM44, TIMM50, TIMP2, TIPRL, TKFC, TKTL1, TMCO2, TMED7, TMEM11, TMEM126A, TMEM143, TMEM160, TMEM177, TMEM190, TMEM205, TMEM209, TMEM210, TMEM231, TMEM232, TMEM38B, TMEM53, TMEM65, TMEM70, TMEM89, TMX2, TOLLIP, TOMM20L, TOMM34, TOMM40, TPCN2, TPI1, TPP2, TPPP2, TPRG1L, TPT1, TRAP1, TRAPPC1, TRAPPC2L, TRAPPC3, TRAPPC4, TRAPPC5, TRAPPC6B, TRIM32, TRIM36, TRIM42, TRIM45, TRIM69, TSGA10, TSGA13, TSLIG3A, TSN, TSNAX, TSNAXIP1, TSPAN6, TSPAN8, TSSK2, TSSK3, TSSK4, TSSK6, TTC16, TTC19, TTC29, TTC6, TTC7A, TTLL10, TTR, TUBA4A, TUBA8, TUBB, TUBB4B, TUFM, TXN, TXNDC17, TXNDC2, TXNDC8, TXNL1, TXNRD1, TXNRD2, TXNRD3, UBA1, UBA3, UBA6, UBE2D3, UBE2J1, UBE2K, UBE2L3, UBE2M, UBE2N, UBR4, UBTD2, UBXN11, UBXN6, UCHL1, UCHL3, UCHL5, UCKL1, UFD1, UFSP1, UGGT2, UGP2, UQCC2, UQCR10, UQCRB, UQCRC1, UQCRC2, UQCRFS1, UQCRH, UQCRQ, USE1, USP2, USP25, USP4, USP49, USP50, USP7, VAMP3, VAPA, VAPB, VARS1, VAT1, VBP1, VCL, VCP, VDAC1, VDAC2, VKORC1L1, VMA12, VNN1, VPS13A, VPS25, VPS28, VPS29, VPS35, VPS4A, VRK3, VSTM2A, VTA1, VWA8, WARS2, WASF2, WBP2NL, WDR1, WDR24, WDR37, WDR38, WDR64, WDR77, WDR87, WDR93, WFDC2, WWP2, XPNPEP1, XPNPEP3, XPO1, XPO7, XRRA1, YIPF3, YKT6, YOD1, YWHAB, YWHAE, YWHAG, YWHAQ, YWHAZ, ZAN, ZC2HC1B, ZDHHC20, ZFPL1, ZMYND10, ZMYND12, ZNF474, ZPBP, ZPBP2
Column: tables_s4-s11.xlsx-Table_S9-Genes

Genes (5): LAMTOR3, LAMTOR5, MAP2K2, RRAGC, SEC13
Column: figure_s4.pdf-0-CAB39

Paper: PMC11949518
